Paper: PMC13154419
Gene lists read by software from the paper's tables and supplementary files (Rummagene). Names were converted to human gene symbols, whatever the organism studied; row order is not kept.

Column: v1.xml-Table_1-Unnamed_0
Genes (48): CSNK1A1, WNT2, DVL2, FZD8, WNT7A, WNT10B, WNT3A, DVL1, LRP5, WNT8B, GSK3B, WNT2B, FZD7, RSPO1, RNF43, RSPO4, AXIN1, ZNRF3, WNT10A, WNT3, FZD10, FZD3, WNT4, RSPO2, DVL3, APC, CTNNB1, WNT7B, LGR5, WNT16, WNT9B, FZD6, LGR4, FZD9, WNT1, FZD4, WNT6, LRP6, FZD5, FZD2, WNT5B, WNT11, WNT5A, AXIN2, WNT9A, WNT8A, FZD1, RSPO3
